Source: Rummagene, which extracts columns of genes from supplementary tables. Genes are given as human symbols even where the study used another organism, and not in the table's order.

Genes (11): F10, F5, F9, F8, F7, F2, F3, F11, MAMLD1, ATP5PF, F12
Column: 13567_2024_1431_MOESM2_ESM.docx-0-Generation

Paper: PMC11654014
